Paper: PMC4150685
Source: Rummagene, which extracts columns of genes from supplementary tables. Genes are given as human symbols even where the study used another organism, and not in the table's order.

Column: v1.xml-Table_1-Gene_Symbol
Genes (205): ADORA2A AKR1B1 AMPD3 ANLN ARHGEF12 ARL4D ATF3 B4GALT5 BCL2A1 BCL3 BCOR BDKRB1 BDKRB2 BHLHE41 BID BIRC2 BIRC3 BIRC5 C1QTNF1 CCL2 CCL20 CCL5 CCNB1 CCNB2 CD274 CD44 CD58 CD83 CDCA3 CDKN3 CEBPD CEMIP2 CENPW CFB CFLAR CHST2 CKS2 COL3A1 COXFA4L3 CSF1 CSF2 CXCL1 CXCL10 CXCL2 CXCL3 CXCL6 CYLD DACH1 DENND4B DEPDC1 DLGAP5 EGR3 EHD1 ELOVL7 ENC1 ESM1 ETS1 F2RL1 F3 FAS FGF18 FGF5 FMNL3 FOSL1 FOXC2 FRG2 GADD45A GBP1 GBP2 GCH1 GEM GINS4 GPR68 GPR84 GRAMD2B HAS2 HAS3 HBEGF HDAC9 HECW2 HIVEP2 HTR1F ICAM1 ID3 IER3 IFIH1 IFIT2 IFIT3 IFNAR2 IFNGR2 IGF2BP1 IL22 IL6 IRAK2 IRF1 ITGB8 JUN JUNB KIF20A KLF5 KLF9 KLRB1 KPNA2 LIF LRIG1 LRRC17 LRRN3 MAFF MAMDC2 MAN1A1 MAP3K8 MFSD2A MMP12 MMP3 MROH9 MT1E MT1F MT1H MT1X MT2A MYBL1 MYO10 NEK2 NFATC1 NFKB1 NFKB2 NFKBIA NFKBID NFKBIE NFKBIZ NINJ1 NKX3-1 NRP2 OAS3 OGFRL1 PALM2AKAP2 PBK PCLAF PDGFA PDLIM4 PEG10 PHLDA1 PIM1 PKHD1L1 PLAU PLK2 POU2F2 PPIF PPM1L PRC1 PRPF40B PSME2 PTTG1 PTTG1IP PTX3 RARRES1 RASSF5 REL RELB RGS16 RGS2 RGS3 RIPK2 RPL35 RRAD RTP4 S100A3 S1PR3 SCML4 SERPINE2 SLC2A6 SLC39A14 SLC51A SMOX SMURF2 SNTG1 SOCS3 SOD2 SPIDR SPSB1 STAT5A STX11 TATDN2 TIFA TJP2 TLR4 TNC TNF TNFAIP2 TNFAIP3 TNFAIP6 TNFAIP8 TNFSF15 TNIP1 TRAF1 TRAF4 TRIM47 TYMS UBE2C UBE2S UGP2 VCAM1 VXN WTAP ZC3H12A

Column: v1.xml-Table_2-Gene_Symbol
Genes (36): ADM CCN2 COL1A2 DACT1 DDIT3 DKK1 DRD4 EDIL3 FAXDC2 FGF7 FOXF2 FZD4 GAS1 ID1 ID2 IRS2 JADE1 KHK KIT MAB21L1 OSR2 PCDH18 PCDH9 POSTN PPP1R3C PRICKLE1 RGS7BP SEMA6D SH3BP4 SLC25A21 SLC38A2 SLITRK6 SOX4 THBS2 TXNIP ZNF614
